Paper: PMC10861925
Source: Rummagene, which extracts columns of genes from supplementary tables. Genes are given as human symbols even where the study used another organism, and not in the table's order.

Column: pnas.2315419121.sapp.pdf-97-Mouse_gene_name
Genes (11): TIGIT, PRDM1, G6PC2, EOMES, ACTB, MAF, CD38, TBX21, PDCD1, HAVCR2, TOX
